Paper: PMC11784060
Source: Rummagene, which extracts columns of genes from supplementary tables. Genes are given as human symbols even where the study used another organism, and not in the table's order.

Column: Vetworld-17-2846.nxml-Table-2-Gene_name
Genes (9): NCAM1, CD3D, CD19, FCGR3A, SDC1, CD3G, KLRB1, CD3E, CD14
